Paper: PMC4872762
Gene lists read by software from the paper's tables and supplementary files (Rummagene). Names were converted to human gene symbols, whatever the organism studied; row order is not kept.

Column: oncotarget-07-6972.nxml--Unnamed_0; oncotarget-07-6972-s002.xlsx-Sheet1-Table_S3_Results_of_the_association_between_NER_pathway_polymorphisms_and_risks_of_AG_and_GC; oncotarget-07-6972-s004.xlsx-Sheet1-Unnamed_0; oncotarget-07-6972-s003.xlsx-Sheet1-Table_S4_Subgroup_analysis_based_on_H_pylori_infection
Caption: for each gene were inferred by SHEsis online software based on observed genotypes (Table **3**)  Results of haplotype analysisGeneERCC1ERCC2ERCC3ERCC4ERCC5XPAXPCDDB2
Genes (8): DDB2, ERCC1, ERCC2, ERCC3, ERCC4, ERCC5, XPA, XPC
